Paper: PMC9940690
Source: Rummagene, which extracts columns of genes from supplementary tables. Genes are given as human symbols even where the study used another organism, and not in the table's order.

Column: 42255_2023_742_MOESM3_ESM.xlsx-ST5-Unnamed_1
Genes (347): ACAA1, ACVRL1, ACY1, ADAMTS15, ADAMTSL2, ADGRG1, ADH1A, ADH1B, ADH1C, ADI1, ADIPOQ, ADSS1, AFM, AGER, AGRN, AKR1C4, AKR7A3, ALDH2, AMY2A, AMY2B, ANG, ANGPT2, ANXA2, APCS, APOA5, APOF, ARHGEF25, ART3, ART4, ASGR1, ASL, ATRN, BCAN, BCHE, BIN1, BPHL, BRSK2, BTN3A3, C1R, C1RL, C1S, C3, C4BPA, C5, C6, C8G, C9, CA3, CA6, CACNA2D3, CAPG, CBLN1, CCDC126, CCDC80, CCL16, CCL18, CCL22, CCL25, CCL3, CCL3L1, CCL7, CD160, CD300A, CD36, CD4, CD46, CD58, CD59, CD72, CD8A, CDHR5, CFB, CFD, CFH, CFHR3, CFI, CHGB, CHI3L2, CHST11, CHST12, CHST9, CILP2, CLMP, COL15A1, COL3A1, COL6A2, COL6A3, COMP, CPM, CR1, CRABP2, CREB3L4, CREG1, CRELD1, CRHBP, CRP, CST3, CTSD, CTSO, CTSS, CTSZ, CXCL16, CYB5A, DCLK1, DCXR, DDT, DEFB4A, DKK3, DLK1, DLL1, DNAJB12, DNER, DNPH1, DPT, DPY30, EFEMP1, EFNA5, EGLN1, ENO3, ENPP7, ENTPD5, ENTPD6, EPHA1, EPHA2, EPO, ERAP1, ETFA, F11, F13B, F7, FABP1, FAH, FAIM, FAM171A1, FAM234B, FAS, FBLN5, FBP1, FBP2, FCER2, FCMR, FCN2, FCRL3, FCRL6, FGG, FOLR2, FTCD, FUT5, GALNT16, GCKR, GDF15, GGH, GHR, GLRX, GLTPD2, GM2A, GNPTG, GOLM1, GPD1, GSTA1, HAVCR1, HAVCR2, HBZ, HEXB, HMG20B, HP, HSD17B14, HSPA13, HTRA1, IDI2, IDUA, IGFBP1, IGFBP2, IGFBP5, IGFLR1, IGLON5, IL10RB, IL15RA, IL16, IL18R1, IL1R1, IL1RAP, IL1RN, IL2RB, IL36R, INHBB, INHBC, INSL5, ITIH4, JUND, KIR2DL4, KLB, KNG1, KREMEN1, KRT20, KYNU, LAG3, LARGE1, LAYN, LCP1, LEAP2, LECT2, LEFTY2, LEPR, LGALS3, LGALS3BP, LGALS4, LGMN, LINGO1, LRIG1, LRP10, LRP11, LUM, MAN2B2, MAPK13, MASP1, MCEMP1, MGP, MICA, MMP12, MMP19, MMP8, MRC1, MSR1, MXRA8, MYBPC1, MYORG, NAGLU, NCAM1, NCAM2, NCAN, NCR3, NFASC, NMB, NNMT, NPDC1, NPNT, NPTXR, NT5E, OLFM2, OLFML3, P4HB, PCBD1, PCDH10, PCSK7, PCSK9, PDXK, PENK, PGLYRP3, PI3, PKDCC, PLA2G2A, PLA2G7, PLAT, PLCG1, PLOD2, PLOD3, PLXNB2, PLXND1, PPIC, PPP1R1A, PRCP, PREP, PROK2, PROS1, PRSS8, PSAT1, PTGES2, PTGR1, PTPRU, PXDN, PZP, RBP5, RBP7, RCAN1, RELT, REN, RET, RFK, RIDA, RNASE1, RNASE4, RNASE6, RPL12, RPS6KA1, RTN4R, S100A12, S100A16, SAA1, SAA2, SAA4, SCGB3A1, SDF2L1, SECTM1, SELE, SEMA3C, SERPINA10, SERPINB8, SERPINE1, SERPINF1, SEZ6L, SFRP1, SHBG, SIGLEC7, SLAMF6, SLITRK3, SMOC2, SORD, SPATA20, SPINK4, SPON2, SRA1, ST3GAL1, SWAP70, TALDO1, TCL1A, THBS2, THBS3, THBS4, TLE5, TLL1, TLR1, TLR2, TMEM132B, TMEM132D, TNFAIP6, TNFRSF1A, TNFRSF1B, TNFSF13B, TNFSF14, TNFSF15, TPP1, TPSAB1, TPST1, TPST2, TREM1, TRIL, UAP1, UGT1A6, ULK3, UNC5D, UST, VASN, VEGFA, VWC2, WFDC5, WFIKKN2

Column: 42255_2023_742_MOESM3_ESM.xlsx-ST6-Unnamed_1; 42255_2023_742_MOESM5_ESM.xlsx-Fig3b-Unnamed_1
Genes (347): ACAA1, ACVRL1, ACY1, ADAMTS15, ADAMTSL2, ADGRG1, ADH1A, ADI1, ADIPOQ, ADSS1, AFM, AGRN, AKR1C4, AKR7A3, ALDH2, AMY2A, AMY2B, ANG, ANGPT2, ANXA2, APCS, APOA5, APOF, ARHGEF25, ART3, ART4, ASGR1, ASL, ATRN, BCAN, BCHE, BIN1, BPHL, BRSK2, BTN3A3, C1R, C1RL, C1S, C2, C3, C4BPA, C5, C6, C8G, C9, CA3, CA6, CACNA2D3, CAPG, CBLN1, CCDC126, CCDC80, CCL16, CCL18, CCL22, CCL25, CCL3, CCL3L1, CCL7, CD160, CD300A, CD36, CD4, CD46, CD58, CD59, CD72, CD8A, CDHR5, CFB, CFD, CFH, CFHR3, CFI, CHGB, CHI3L2, CHST11, CHST12, CHST9, CLMP, COL15A1, COL3A1, COL6A2, COL6A3, COMP, CPM, CR1, CRABP2, CREB3L4, CREG1, CRELD1, CRHBP, CRP, CST3, CTSD, CTSO, CTSS, CTSZ, CXCL16, DCLK1, DCXR, DDT, DEFB4A, DKK3, DLK1, DLL1, DNAJB12, DNAJB9, DNER, DNPH1, DPT, DPY30, EDA2R, EFEMP1, EFNA5, EGLN1, ENPP7, ENTPD5, EPHA1, EPHA2, EPO, ETFA, EVL, F11, F13B, F7, F9, FABP1, FAH, FAIM, FAM171A1, FAM20A, FAM234B, FAS, FBLN5, FBP1, FBP2, FCER2, FCMR, FCN2, FCRL3, FCRL6, FGG, FOLR2, FTCD, FUT5, GALNT16, GGH, GHR, GLA, GLRX, GLTPD2, GM2A, GNPTG, GOLM1, GPD1, GSTA1, HAVCR1, HAVCR2, HBZ, HEXB, HMG20B, HP, HSD17B14, HSPA13, HSPA1A, HTRA1, IDI2, IDUA, IFNLR1, IGFBP1, IGFBP2, IGFBP5, IGFLR1, IGLON5, IL10RB, IL13RA1, IL15RA, IL16, IL18R1, IL1R1, IL1RAP, IL1RN, IL2RB, IL36R, INHBB, INHBC, INSL5, ITIH4, KIR2DL4, KLB, KNG1, KREMEN1, KRT20, KYNU, LAG3, LARGE1, LAYN, LCP1, LEAP2, LECT2, LEFTY2, LEPR, LGALS3BP, LGALS4, LGALS9, LGMN, LILRA5, LRIG1, LRP10, LRP11, LUM, MAN2B2, MAPK13, MASP1, MCEMP1, MCTS1, MGP, MMP12, MMP19, MMP8, MRC1, MSR1, MXRA8, MYBPC1, MYORG, NAGLU, NCAM1, NCAM2, NCAN, NCR3, NFASC, NMB, NNMT, NPDC1, NPNT, NPTXR, NT5E, OLFM2, OLFML3, P4HB, PCBD1, PCDH10, PCSK7, PCSK9, PDXK, PENK, PGLYRP3, PI3, PIANP, PKDCC, PLA2G2A, PLA2G7, PLAT, PLCG1, PLOD2, PLOD3, PLXNB2, PLXND1, PPIC, PPP1R1A, PRCP, PREP, PROK2, PROS1, PSAT1, PTGES2, PTGR1, PTPRU, PXDN, PZP, RBP5, RBP7, RCAN1, RELT, REN, RET, RFK, RIDA, RNASE1, RNASE4, RNASE6, RPS6KA1, RTN4R, S100A12, S100A16, SAA1, SAA2, SAA4, SCGB3A1, SDF2L1, SECTM1, SELE, SEMA3C, SEMA6B, SERPINA10, SERPINB8, SERPIND1, SERPINE1, SERPINF1, SEZ6L, SFRP1, SHBG, SIGLEC7, SLAMF6, SLITRK3, SMOC2, SORD, SPATA20, SPINK4, SPON2, SRA1, ST3GAL1, SWAP70, TALDO1, TCL1A, THBS2, THBS3, THBS4, TLE5, TLL1, TLR1, TLR2, TMEM132B, TMEM132D, TNFAIP6, TNFRSF1A, TNFRSF1B, TNFSF13B, TNFSF14, TNFSF15, TPP1, TPSAB1, TPST1, TPST2, TREM1, TRIL, UAP1, UGT1A6, ULK3, UNC5D, UST, VASN, VEGFA, VWC2, WFDC5, WFIKKN2

Column: 42255_2023_742_MOESM3_ESM.xlsx-ST7-Unnamed_1; 42255_2023_742_MOESM5_ESM.xlsx-Fig3c-Unnamed_1
Genes (340): ACAA1, ACVRL1, ACY1, ADAMTS15, ADAMTSL2, ADGRG1, ADH1A, ADI1, ADIPOQ, ADSS1, AFM, AGRN, AKR1C4, AKR7A3, ALDH2, AMY2A, AMY2B, ANG, ANGPT2, ANXA2, APCS, APOA5, APOF, ARHGEF25, ART3, ART4, ASGR1, ASL, ATRN, BCAN, BCHE, BIN1, BPHL, BRSK2, BTN3A3, C1R, C1RL, C1S, C2, C3, C4BPA, C5, C6, C8G, C9, CA3, CA6, CACNA2D3, CAPG, CBLN1, CCDC126, CCDC80, CCL16, CCL18, CCL22, CCL25, CCL3, CCL3L1, CCL7, CD160, CD300A, CD36, CD4, CD46, CD58, CD59, CD72, CD8A, CDHR5, CFB, CFD, CFH, CFHR3, CFI, CHGB, CHI3L2, CHST11, CHST12, CHST9, CLMP, COL15A1, COL3A1, COL6A2, COL6A3, COMP, CPM, CR1, CRABP2, CREB3L4, CREG1, CRELD1, CRHBP, CRP, CST3, CTSD, CTSO, CTSS, CTSZ, CXCL16, DCLK1, DCXR, DDT, DEFB4A, DKK3, DLK1, DLL1, DNAJB12, DNAJB9, DNER, DNPH1, DPT, DPY30, EDA2R, EFEMP1, EFNA5, EGLN1, ENPP7, ENTPD5, EPHA1, EPHA2, ETFA, EVL, F11, F13B, F7, F9, FABP1, FAH, FAIM, FAM171A1, FAM20A, FAM234B, FAS, FBLN5, FBP1, FBP2, FCER2, FCMR, FCN2, FCRL3, FCRL6, FGG, FOLR2, FTCD, FUT5, GALNT16, GGH, GHR, GLA, GLRX, GLTPD2, GM2A, GNPTG, GOLM1, GPD1, GSTA1, HAVCR1, HAVCR2, HBZ, HEXB, HMG20B, HP, HSD17B14, HSPA13, HSPA1A, HTRA1, IDI2, IDUA, IFNLR1, IGFBP1, IGFBP2, IGFBP5, IGFLR1, IGLON5, IL10RB, IL13RA1, IL15RA, IL16, IL18R1, IL1R1, IL1RAP, IL1RN, IL2RB, IL36R, INHBB, INHBC, INSL5, ITIH4, KIR2DL4, KLB, KNG1, KREMEN1, KRT1, KRT20, KYNU, LAG3, LARGE1, LAYN, LCP1, LEAP2, LECT2, LEFTY2, LEPR, LGALS3BP, LGALS4, LGALS9, LGMN, LILRA5, LRIG1, LRP10, LRP11, LUM, MAN2B2, MAPK13, MASP1, MCEMP1, MCTS1, MGP, MMP12, MMP19, MMP8, MRC1, MSR1, MXRA8, MYBPC1, MYORG, NAGLU, NCAM1, NCAM2, NCAN, NCR3, NFASC, NMB, NNMT, NPDC1, NPNT, NPTXR, NT5E, OLFM2, OLFML3, P4HB, PCBD1, PCDH10, PCSK7, PCSK9, PDXK, PENK, PGLYRP3, PI3, PIANP, PKDCC, PLA2G2A, PLA2G7, PLAT, PLCG1, PLOD2, PLOD3, PLXNB2, PLXND1, PPIC, PPP1R1A, PRCP, PREP, PROK2, PROS1, PSAT1, PTGES2, PTGR1, PTPRU, PXDN, PZP, RBP5, RBP7, RCAN1, RELT, REN, RET, RFK, RIDA, RNASE1, RNASE4, RNASE6, RPS6KA1, RTN4R, S100A12, S100A16, SAA1, SAA2, SAA4, SCGB3A1, SDF2L1, SECTM1, SELE, SEMA3C, SEMA6B, SERPINA10, SERPINB8, SERPIND1, SERPINE1, SERPINF1, SEZ6L, SFRP1, SIGLEC7, SLITRK3, SORD, SPATA20, SPINK4, SPON2, SRA1, ST3GAL1, SWAP70, TALDO1, THBS2, THBS3, THBS4, TLE5, TLR1, TLR2, TMEM132B, TMEM132D, TNFRSF1A, TNFRSF1B, TNFSF13B, TNFSF14, TPP1, TPSAB1, TPST1, TPST2, TREM1, TRIL, UAP1, UGT1A6, ULK3, UNC5D, UST, VASN, VEGFA, VWC2, WFDC5, WFIKKN2
